Paper: PMC6726423
Gene lists read by software from the paper's tables and supplementary files (Rummagene). Names were converted to human gene symbols, whatever the organism studied; row order is not kept.

Column: elife-46012.nxml--Gene_name
Caption: Foster City, CA, USA. The specific primer sequences for real-time PCR are shown in **Table 1**  Gene primer sequences for qPCRDLL4SOX17ROBO4VEGFR2JAG1NOTCH1β-actinDIAPH1
Genes (7): DIAPH1, DLL4, JAG1, KDR, NOTCH1, ROBO4, SOX17
